Gene lists read by software from the paper's tables and supplementary files (Rummagene). Names were converted to human gene symbols, whatever the organism studied; row order is not kept.

Genes (26): ZNF423 TENT4B ABCC11 BRD7 NOD2 SHCBP1 ADCY7 GPT2 LONP2 N4BP1 PHKB DNAJA2 CNEP1R1 ITFG1 NKD1 HEATR3 MYLK3 SIAH1 SALL1 CBLN1 ORC6 ABCC12 VPS35 NETO2 CYLD SNX20
Column: 1471-2350-10-137.nxml--Gene_Name
Caption: http://www.genedx.com/site/genomedx. Hybridization was performed on DNA isolated from peripheral blood leukocytes as previously described [**1**]  Genes in the deleted regionSHCBP1VPS35ORC6LMYLK3GPT2DNAJA2NETO2ITFG1PHKBABCC12ABCC11LONP2SIAH1N4BP1CBLN1ZNF423TMEM188HEATR3PAPD5ADCY7BRD7NKD1SNX20NOD2CYLDSALL1

Paper: PMC2806267
